Paper: PMC9708595 (part 19 of 25)
Source: Rummagene, which extracts columns of genes from supplementary tables. Genes are given as human symbols even where the study used another organism, and not in the table's order.

Column: 41380_2022_1621_MOESM2_ESM.xlsx-S1-gene_sets-Striatal_Interneuron
Caption: All **1**  Supplementary tables
Genes (1596): TRPC7, CISD1, SAMD12, CLEC14A, ST6GALNAC6, TLCD4, OLFM1, TIMM10, SYNPR, PCDHA6, GHR, ELAVL2, TMEM169, NDFIP1, SIPA1, DNAJC18, CLIP3, PURA, LRRC55, ATP5F1B, SLC60A1, RAPGEF5, ATF7, PTPA, ASB13, PPARGC1B, NHERF2, DNASE1, PLPPR5, SHD, NPBWR1, AASDH, TDRP, TFRC, UQCRQ, CNTN5, KCNJ11, GCC2, ABCB4, EPHX4, AMIGO1, HACL2, SCRT1, PLEKHD1, SLC4A3, ZNHIT3, UQCRC2, IL4, STAC2, SLC38A5, THRSP, BCL2L2, CHRNA3, LRRC4, NR1D2, SH3BP1, MTRR, CPA2, ST8SIA5, ADAMTS6, TRPC6, PLG, C11orf52, MYPN, IL11, CLEC2L, SGCZ, BLVRA, BBS10, NEFH, RABEPK, CFD, FNDC5, COX6A2, KCNH2, CCDC32, SYT1, STXBP5L, C16orf89, TMEM170A, COPRS, FLRT3, SLC6A8, EHD3, TCF4, ATP6V1H, KRTCAP3, HINT2, BRI3BP, PPM1K, TCF25, NXPE3, TRIM16, AIFM2, SLC25A3, CNTNAP1, IDH3B, SH3BP5L, PDXK, EMC4, CNR1, LYRM7, TMEM62, RABGGTB, HROB, TOM1L2, LHX8, ATP5F1C, KRT222, SOCS2, CNTF, CDK16, FRAT2, HDAC4, CPEB3, HARS1, OGDH, ATP6V1E1, ABCG4, ZMAT4, NAP1L2, IL1RAPL2, CNNM1, MRM1, ARL1, APMAP, KCNS3, CAMK1, KYAT1, TMEM252, PDHB, TRPT1, TMX2, AZIN1, NDUFS1, TTC7A, ZNG1A, CROT, GOT1, EXTL2, IL4R, TRPS1, CIDEA, C1orf115, CACNG2, WNT10A, ETV1, SLC45A1, MOSPD1, PMPCB, RMDN1, EPB41L1, RARB, ADAMTS15, ADGRG6, HCFC1R1, COX7B, RNF128, ABTB2, KDR, MSTO1, MAF, SGIP1, ACYP2, ADCY1, HSPA12B, ATP5PB, LRATD1, GRIP1, C6orf136, GRIA4, VSNL1, CCDC126, PURB, MID2, GGACT, NECAB2, OLFM3, DIPK1C, CD44, ENG, NDUFAF4, CADPS, CORO1C, CDH22, CLPP, EEPD1, PACSIN1, DNAJB4, RERG, BAALC, DUS4L, LYPD6, DIRAS1, ALDH5A1, EDIL3, KCNIP1, PPM1L, TSPAN3, MTFP1, SLC36A4, MTM1, PWWP2B, TSPAN9, SDHD, NTRK1, NACC2, SLC35D3, PPM1H, SLITRK4, RALYL, FASTKD3, ALDOA, SGPP2, RASSF5, UNC119, CREBL2, MRPL45, ROM1, SPOCK1, SLC25A23, SLC25A40, RELL2, HIGD1A, THY1, ARHGEF5, CYTH3, RPH3A, MAN1C1, PDE1B, MC4R, TMEM74, SOWAHB, TM6SF1, CACNA2D2, STC2, C6, EIF2AK4, PCDHAC2, DYNLT3, SH3RF3, SPTBN4, ST6GALNAC2, ZFP30, GFM1, CDH13, PIP5KL1, GAS6, HDAC9, TM2D3, PARD6A, C1orf216, DZANK1, INSRR, LIN7B, YPEL5, CCDC149, ASRGL1, ETHE1, ANKRD24, VGF, SGCA, ATAD2, ZCCHC18, SCLY, CHM, TNFRSF12A, RHEB, KLHL27, MRPL40, SLC35G2, GNL3L, NFKBIB, BEND6, MSANTD4, WNT7A, ZBTB4, PJA1, ACR, CLCN6, MYO1E, OPTN, GDAP1, SLC25A29, ATP6V0E2, DLL4, NMT2, LINGO4, STX1B, PITPNA, TRPC4, DLG3, ZNF367, PLCB1, LGI1, LYPLA1, KCNA1, FAM81A, MRPL18, TUFM, NPB, POLR2M, NANP, CD27, ABCB1, SCN1A, SLC16A4, TNFSF10, KCNC1, CHST10, TTC32, DNAJB1, GPI, ENO2, HCN1, LRRTM4, TPK1, CPNE4, TCEANC, CLDN2, CALN1, TMEM126B, METTL8, DRD1, ANGPT4, ADCK1, UQCRHL, SHISA2, VWC2, ABCB9, RNF144B, RBMS3, PRDX3, CLTB, UNC80, CD3E, CRBN, PDE1C, AVPI1, KIFAP3, OGDHL, SPIC, TMEM192, ARRB1, PLCL1, PVALB, FAM222A, NOL3, PAIP2, FUNDC2, NDUFA8, ABCG1, LNX1, ST3GAL3, PM20D2, PPCS, ARL14, MEA1, SLC6A15, TIMM8A, PTPRB, SOD1, VAMP2, SLC41A3, TMEM185A, VWF, NEK7, NDUFA10, SUCLA2, FRMD5, BLOC1S4, ENTPD3, SOX7, CRHBP, SHE, KLHL29, CSMD1, CYB5R4, RAB39A, IMMT, LIF, PTGES2, CLDN3, FOXF1, STAC, DNER, SPDYA, PARM1, SLC7A14, GLS2, ACLY, STAU2, PDHA1, LUZP2, NDUFC1, AP4S1, SLC35F3, CWC27, NT5DC2, NGF, TXNL4B, NECAP1, COX4I1, FNDC10, ATP5MC3, OSGEPL1, TINAG, FAM43A, RALGAPA2, TMEM50B, MRPL4, PEX11A, ROBO2, NDUFA13, ADORA1, PTEN, ALK, ATP6V0C, FKBP3, ARFGEF2, FAM91A1, SPRYD7, KLHDC1, NUDT19, PDE3A, GALNTL6, UFSP1, DACH2, FAM169A, SLC29A1, CCDC141, TBX1, COX10, RIT2, RNF157, TMEM38A, SRPK2, NDUFV2, LAMB1, ITPRIP, CHRM4, RCAN2, DDT, SLC25A4, PLCB4, EFHD2, DQX1, GHITM, LTK, PSTK, NDUFS8, DHRS7, STK32C, AUH, CHAD, FGG, EFR3A, PCDHB3, HSPA4L, PROX1, HYCC2, TRIM37, UQCR11, SOX6, C10orf88, ZNF669, USP53, COQ9, MOCS2, MPC1, RNF14, PSMB10, MRRF, COX8A, GJD2, NDN, DLX6, QPCT, DLX5, CNTNAP4, TIPE3, CKB, PDHX, TCEAL5, FRMPD1, HMGCS2, PITRM1, GPR83, SNRK, MGRN1, CNTNAP3, CHCHD3, SLC10A4, ADAMTSL5, GPR61, SNAP47, KCNK1, RIMKLA, LYPD6B, ZC3H12B, STARD10, LHX6, FDXR, MRPL43, ATP5MF, LYNX1, PTH2R, DMAC2L, OPN3, MYH14, IQSEC1, NDUFB8, MPV17L, PCDHB5, TIPARP, SEPTIN3, ZNF23, RGS4, ANKRD55, ATP6V1B2, OXR1, TMEM127, ATP5PO, RNF150, RAB3GAP2, KRT19, SCOC, LMO2, AKAP11, CHODL, VAMP7, TMEM267, THSD7A, ACADS, NDRG3, MUL1, TPRG1, NME3, AQP1, DPF3, PKP4, GPR22, UST, CDH5, ZNRF2, SIRT3, SULT4A1, SCAMP5, NDUFAF1, SLC2A3, TENM2, COPG1, CYGB, HTR1F, NFS1, FBXO17, EMCN, THRB, SLC12A5, TIAM2, COL19A1, CEND1, GNMT, LNPEP, KCNQ1, PCGF5, ARHGAP22, HTR2C, SYP, CCDC92B, LYSMD4, TSEN15, GGT7, MRPS11, TLE2, EML3, ABHD6, PPTC7, ENSA, KAZALD1, PCDHB8, SERTM1, SNRPN, GIMAP1, TMEM25, MKX, PTCHD4, RAB3B, MYPOP, KCNA6, TMEM65, PROKR2, ABTB1, NFATC2, COL25A1, SUCLG1, KCNA3, CDCA7, PDE4A, UQCRB, ASB2, GAST, DLAT, TMEM164, PCDHGC4, NDUFB2, OSBPL3, TTC39C, LATS2, KIRREL3, ASTN2, PCDH15, FH, SMIM12, SOX1, PTGFR, CLEC16A, MCM3, MAPK10, NDUFS7, FN3K, KLHL40, CIT, SLC16A14, SNX21, LPGAT1, TTBK2, MZT1, CLSTN2, ARHGAP27, IER5L, DUSP28, NRIP2, NPY2R, NMNAT2, EPS8L2, ZDHHC2, SKIC3, GNPDA1, PANK1, MYBPC1, KCTD6, ELMO1, LYSMD2, DUSP6, LCOR, ADRA1A, CCNE1, NRIP3, REPS2, ACOT7, EFR3B, HDAC11, AMN, MRPL12, UQCR10, LAPTM4B, HDX, SOD2, HAGHL, NECAB1, BAG2, UQCC3, FBXO9, BSG, PANX2, LNPK, SDHAF3, BRCC3, JRK, CDS2, G6PC1, LTA, NKIRAS1, RO60, ARMCX3, GPLD1, ATF5, GRM1, B4GALT5, DPH7, GPR12, DNAJC27, CARD10, FLT4, RNF17, LRRTM3, ADAM19, KLF3, NT5M, C6orf47, LRTM2, RORA, NDST4, CALCB, TBC1D7, MATN2, GLRB, RBM15, EPHA7, FAM174A, PLPP7, EEF1AKMT1, SDHA, IGIP, AQP11, DUSP3, NDUFB6, ZBTB43, CIRSR, FGF1, MPZ, KCNAB1, GAD1, HS6ST3, CLDN12, HHAT, ATP5MG, GABARAPL1, ZCRB1, RNF11, SYNGR3, MIMS1, PGK1, CMC2, ABCC8, SLC35G1, ST6GALNAC4, GRIP2, ELAPOR2, BAG3, NDUFB10, ANKRD9, MBLAC1, BMERB1, SPRED2, ISCA2, ERBB4, TEK, STXBP1, MAPRE3, EPHA4, USHBP1, TIMM8B, SLC39A13, DDIT3, PMS1, CACYBP, ATP1B1, LAMA3, FKBP1B, METTL26, PHF1, TMEM178A, LDHD, NDUFB9, ATCAY, CNTFR, TMEM135, SV2C, ZNF43, AGK, KIF1A, ZNF205, SDR39U1, ST8SIA4, NDUFV1, EDN1, SLC5A7, COX6A1, ABRA, N4BP2L1, OXCT1, ISCA1, FAR2, DLX1, C7, UQCRFS1, SYTL5, FLT3LG, ATP6V1D, SYT3, IFI35, RRAGB, CSGALNACT1, COMT, PPA2, COX14, ZFR2, ANKRD34B, ZNF536, KIAA0513, NFIB, CHAT, RIMS3, ELFN1, PRUNE2, ACRBP, MGAT5, AKAP7, MTSS2, NDUFB5, SOBP, APLP2, CAMK1G, ATP5PD, PHF20, FGF18, FGF9, CBLN4, SMAD9, KIRREL1, PECR, ERCC6L, NDUFA9, NKAIN3, ATP13A2, HSBP1L1, BCAP29, UBE2K, N4BP3, ARL4C, STAMBPL1, SACM1L, NDUFA1, ASS1, SNURF, YPEL4, IL10, MPC2, PHYH, MREG, COMTD1, BMPR2, CHAC1, ACE2, ADCY8, RASGRP3, CEMIP, GLDN, CPLX2, SLC35F4, SLC25A11, LURAP1, PSD4, C6orf163, NAP1L5, RBP4, COPS7A, ARL4D, ARHGEF6, TMEM69, PGAM1, HNRNPH2, ADARB1, NKRF, EFNA5, LYRM9, IGSF5, PTH2, GABRG3, DRC5, PRKCA, FBXO44, FAS, PPP2R5B, WDR75, MANBAL, LSMEM1, RASSF9, RANGRF, KRT15, SYT10, ZNF775, MARCHF11, PEX10, PAM16, HAPLN1, GRIN2D, FDX1, RTN4R, PPP1R7, DNAJC15, AGMAT, SYNGR1, C3orf18, SCG5, KCNA2, DLD, ATP5F1A, TIMP2, COXFA4, LRP11, ADK, CRISPLD1, TTC39A, PDXP, TMEM53, PTPN4, GAD2, PCDHB4, CD6, CSDC2, DNAH9, MYADML2, RBM18, CSF2, PYURF, GOT2, ARK2N, DR1, ARHGAP44, VPS25, ISOC2, NAPB, CDADC1, SLC2A13, SYNM, PPARG, AFM, NDUFS4, SMYD2, CLSTN3, BIVM, MRS2, MRPS7, NKX2-1, SLC22A1, COMMD5, ACYP1, KCNC3, MME, TCEAL1, HEATR5B, RHOF, TACR1, UGCG, TPI1, TRAPPC6A, PYGO1, BLM, GRSF1, COX17, AKAIN1, PSMB5, OGFRL1, FAM174B, PRAF2, PRR5, KANK2, ZNF605, OCLN, NRTN, MRC2, LGI2, PNPO, HSPBP1, ATPAF1, SLFN5, ATP5PF, BOLA3, LRRC24, FAM110B, PTPRM, IL13, FLYWCH1, TMTC4, TRAPPC2, CACNA1A, SCN2B, GPR3, ANK1, COX5A, PCDH8, CGN, MAFB, NRG2, HRH3, KLHL32, ACVRL1, NEB, ATP1A3, C12orf43, AMMECR1, CORO2B, SKP2, NEU1, TATDN3, ACO2, DNM3, TMEM70, NDUFA6, PRPS1, FXN, F2, SIGIRR, DAND5, NXT2, ACBD4, PITPNM1, HCN3, SKAP1, TTC9, SPOCK3, WIF1, SLC35E2B, PXK, VSTM2L, RHOV, DPP10, LIAS, FRA10AC1, OXLD1, RGS17, PIK3IP1, KLHL13, RITA1, IDNK, SOX18, JAK1, GNA14, SPHKAP, MEGF11, GALNT14, SLC38A1, ETFA, PRDX5, TRPC3, NDUFV3, UTRN, NRCAM, SYT13, GPR176, FAM131C, HNMT, ALKBH2, NECTIN4, TUBGCP5, VSTM2A, PYGM, ZIC3, NCEH1, SPINK1, RSAD1, FOXL2, ID1, ZNF385A, CLOCK, RMND5A, HERC3, HS3ST4, TMX3, DOK7, NARS1, SIPA1L2, MTTP, TTC39B, MBIP, SLC32A1, PGM5, C3orf70, SNAPC5, ITM2A, ISCU, EMC2, SLC24A2, NAA20, ZNF502, TMEM108, SPRING1, CRTAC1, TIMM17A, ATP6AP1, GNPDA2, NPL, H2AC25, TIGAR, HDHD2, CRLF1, EEF1A2, DGKG, FLI1, NXPH2, LUZP1, NECTIN2, LDHB, ESAM, IL6, ELAC1, UCHL5, LURAP1L, UBE2Q2, GPR18, RAP1GAP, ALAS1, RND2, MTERF2, LDOC1, ANKRD45, PDSS2, CRACR2B, MPP3, MED9, RIDA, MACROD1, EPHA8, HAUS4, C1GALT1, ADCY2, UBAC1, GNAS, PRIMA1, SNX31, USP28, DYNLL2, ISG20, SLC25A12, COQ5, HTR5A, ACP6, MEF2A, LMBRD2, NDUFA3, GGCT, C11orf87, ASPNAT, HHATL, GABARAPL2, MMP2, PTPRR, NYAP2, ZDHHC21, ATG9B, GPR162, NSF, KIT, PCNX4, CERK, TSFM, KCNAB3, ABAT, HDHD3, SRGAP2, MCUB, HHIP, EPHA5, GSTO1, TCP11, PROKR1, CST6, MITF, TNFSF13B, HDDC3, PMEPA1, GSG1, CCNH, HABP4, KGD4, KIAA1217, SLC6A1, FIBIN, LIMK1, HINT1, ZNF394, C15orf61, NDUFAF5, RPP25, UFSP2, SH3BGRL2, GDNF, SRXN1, HPF1, CLPX, HSPB8, NXPH1, SLC27A2, MOXD1, PFKM, TANGO2, RAB27A, TMEM229B, SCG2, TRNP1, COL4A3, CEPT1, RAPGEF4, SLC24A3, TIMM9, MAPK8, PTGS1, CHCHD1, GALR1, STOML2, TAFA2, GPC3, TLN2, LIFR, TMEM184B, PRKCE, ARHGAP28, P4HTM, FLT1, ATP6V1G2, FRMPD4, KCNJ12, XXYLT1, LMBRD1, VDAC1, NEGR1, GPX4, GLRX, ZCCHC17, SNAPC3, SLC35B4, KIFC2, CYP26A1, DLGAP1, MRPS9, HBEGF, NCALD, ARHGAP5, IGFBP4, RHBDL1, CISH, PLEKHH2, ARAF, GABRG1, CPTP, TENM1, CHCHD7, IDH3G, TRIM62, FRRS1, ATP5MK, TPBGL, IFT20, F11, NDUFA5, SRP9, SEC14L1, DEXI, CKM, POLR2C, GADD45G, ITGB3, TAGAP, SPOCK2, SFRP1, CHCHD10, IL2RG, ATP5F1D, HAPLN4, KCND3, COX6B1, ALKBH7, PTGR2, TSPYL4, NAPG, MDGA2, SETD7, ADSS1, ATP6V1C1, ADCYAP1, F8, SP9, NOS1, MRPL15, PITPNM3, DUSP10, GRIA1, FLYWCH2, CYC1, METRNL, ECEL1, SLC29A2, PDK3, VWC2L, MYO5B, ENPP5, NHS, CRABP1, ZFP3, DCUN1D2, CYS1, RGS7BP, LRRTM2, KLF5, ETS1, ANKRD37, PAM, DLC1, KLF12, B4GALT7, LRRC38, SLC18A3, MIMS2, FLT3, RRM2, TUBA8, MRAP, DPP6, DNAJC16, FAM163B, PERP, SRM, HS3ST2, ATP6V0B, CLIC5, DLGAP2, MKKS, NDUFB11, IFIT2, VDAC2, SLC23A2, HPRT1, RAI2, CYCS, SMIM10L1, SHISA8, NQO2, KCNJ4, GMPR, BTN2A2, TMEM240, RORC, MBLAC2, LGR5, DLX2, PLEKHB2, L3HYPDH, PPIF, GABRD, NPAS4, GPR137C, MTRES1, NDUFS3, CZIB, NELL1, NAA60, KLHL8, OLFML2B, IMPACT, HAGH, WWOX, PPP3CC, PRSS2, CEP19, SLITRK6, EGFR, PCSK6, NPY, FAHD2B, FAM124A, CA4, AP5S1, SLC19A3, OPCML, RAMP3, ACHE, ADAMTS16, INSIG2, MYH6, EMC9, FSTL4, CHN2, UBA3, AMPH, AMER2, AAK1, CRPPA, SLC6A17, NRSN1, LHFPL5, ACOT13, NDUFB3, CHPF, ARX, NDUFS2, IRF7, SNAP25, RUNX1, MAGI3, OLFM2, C9, ADAMTS5, MRPL36, KLHL11, ACE, DUS1L, KCNF1, SLC7A3, TMEM151B, ATP6V1A, SNAP91, LMBR1, PCDHB16, MLIP, UBXN2A, TSHR, NARS2, RNASEK, F7, CDKL3, IQSEC3, ABHD8, FAHD1, URB2, TIAM1, MDH2, SLC17A8, TTLL7, FAM162A, STEAP2, RWDD4, NFIX, PPARGC1A, C11orf96, TP53INP2, TRMT2B, BCKDHB, CLDN5, HPCAL1, KCNMB2, MAPK9, MDH1, AHR, CCR7, NGFR, SNCB, INPP5J, EPHA1, SLC25A19, SYT14, PDE9A, VEGFB, MYL12A, EDF1, CPLX1, SRGAP3, APLNR, TTC19, NDRG4, NDUFA12, EEIG2, KITLG, SLC25A32, SPRYD4, PIK3CA, HAS1, SLC4A8, ADCY7, KBTBD3, SDHB, ASIC1, MANEAL, AGBL3, CAMK2N2, CRYZ, EIF4A2, NMRK1, SLC4A10, GREM2, STARD5, SPTB, MRPS25, POLR3G, MSTN, TRH, SLC22A2, RSPO1, SYNC, EIF1AD, SLC45A4, PTPRT, ROBO1, ATP5MC1, PWWP3B, SOX17, TMEM266, PMM1, FUT1, RHEBL1, ADAMTS8, GNB5, COX7A2, FAIM2, PLEKHH3, KCNU1, SNX25, DLEU7, SPRY4, POPDC3, AURKA, RIPPLY2, LGALS3, AKAP19, WNT1, FGF12, MPP7, FRMD3, JAGN1, HSPA9, ST18, CHML, MROH1, TRHDE, CARF, SMIM13, INAFM1, POPDC1, CMPK2, ADAMTS17, DDO, IDH3A, MRPS16, SNTG1, GALNT13, ZMAT5, TRPM2, RAB3A, INPP4B, PRMT9, CHAC2, ANKRD29, GNG7, PMP2, ATP6AP2, PANK4, CCDC136, MGLL, SLC9A6, VSIG1, DNM1L, ARHGEF4, PLXNA4, RAD51, ME3, MPL, NUDT22, RNF34, LRPPRC, STMN3, CCL25, SRCIN1, EIF5A2, SST, FABP3, PPM1E, FUOM, TMEM106B, LAMTOR3, ZWINT, PLD5, PROSER2, SERP2, KCTD8, ZSWIM1, PPA1, FSTL5, PCDH18, VSTM2B, GZF1, PJA2, QRSL1, CNDP1, ALCAM, PCP4, MRPL34, TMEM154, SV2A, GLP1R, ADGRF5, COL23A1, RAB42, ADGRL4, KAZN, TGFB3, TRAP1, NABP1, CHRM2, PCDHA2, KCNT2, ARHGEF3, UQCRC1, HSCB, BNIP3, TACR3, SNX24, SLC25A5, GABBR2, CACNB4, DNM1, EPM2A, RGS10, WEE1, PTHLH

Column: 41380_2022_1621_MOESM2_ESM.xlsx-S1-gene_sets-Vascular_Leptomeningeal_Cells
Caption: All **1**  Supplementary tables
Genes (1593): NID1, KCTD11, CDC14B, CNTLN, CLCN2, NFIC, TLE1, DPP4, RRAS2, FOXQ1, IFITM2, PROS1, ANXA4, PTPN14, ADAMTS15, DAG1, TBXA2R, YBX3, NIPAL2, INMT, RAB3IL1, LRRN4CL, HBQ1, FBLN7, ZSCAN2, VKORC1, RARG, KLF15, DOCK5, KCNE4, CDC42EP2, METTL4, ISLR, LPAR2, ACAP1, ZFYVE21, TGFBR1, PPP1R15A, OGN, SELENOM, CTDSPL, ADCY5, BLZF1, UNC93B1, PI16, PLA1A, DNAJB9, LAX1, WDFY2, SLC2A4, IL33, ITGA11, NUP98, BTG1, PHLDB2, SYDE2, IKBIP, FZD10, STC1, USP6NL, ZNRF3, CDK6, LDAF1, CCN2, SH3D19, ADAMTS9, PRR5, IL2RA, KANK2, PLA2G4B, ZFP36L1, FOXC2, KAZALD1, HEYL, SPP1, INTS6L, JUN, ABCA4, CYP4V2, PLEKHA2, FOSB, BMP2, ECI1, ZNF791, CTSK, SEPTIN9, LONRF3, ACVR1, CNKSR3, SLC10A3, ART4, KDELR3, DDI2, PLEKHH3, JSRP1, CNN2, GHR, ADAMTSL4, BCL3, FAM174B, ALDH2, TMEM37, SNAP23, SLCO1A2, ING5, PTGIS, PARP12, CRYBB3, SPRY4, IL13RA2, SVEP1, DNAJB1, TRAF5, LAT, SIPA1L3, APLNR, SPOUT1, IFITM3, COL22A1, TCF7L1, SRPX2, FBXL8, RBM46, ALDH7A1, SLC22A4, SLC25A24, TPBGL, MEOX1, FXYD1, PLSCR3, STARD8, LYPD6, CTSV, IER5, ITGA8, FAM114A1, PTGFRN, SPIN4, CPZ, CIDEB, CEP76, CHST15, PGM2, KIRREL1, STAT6, TFPI, MMP23B, OR1L8, EIF2AK3, STXBP4, GRK3, ST3GAL6, AXIN2, RAB13, SLC22A8, LAPTM4A, SIDT2, FANCC, TXNIP, TXNDC5, CXCL12, NQO2, B3GNT7, ETV4, DQX1, PLP2, JUNB, TM4SF1, SMURF2, ZAN, FZD1, HDAC1, A4GALT, COX7A1, NAF1, LSP1, PRICKLE3, KIAA0040, GADD45B, PTGS2, HAPLN3, LAMB1, NR2F2, CMKLR1, WNT5A, POLE2, MYOF, CECR2, REEP3, POMK, CRELD2, ARID3A, SLC41A1, NFATC2IP, HES7, SELENOT, MYC, EPHA3, MICAL1, TNFSF13, COL4A2, SYTL3, SLC7A2, COL1A2, GADD45A, CCR2, RAMP2, DPYD, PEAR1, MR1, ECM2, USP9Y, CEMIP, SREBF1, C1QTNF6, ATP13A3, NOD1, ABCA9, TRDMT1, PARP3, EFNB1, CYP27A1, AEBP1, S100A10, ADAMTSL3, KDELR2, SLC7A5, DEF6, SORBS3, CAPN1, SLC25A35, NECTIN2, TMEM129, DNAAF5, CDC14A, SELENOF, NAXD, TRIM21, SPP2, TMEM150A, GJA1, NKAPL, MVP, PPFIBP1, ZNF839, DERL2, EPB41L2, ALG12, APOD, MICB, SLC31A2, MDK, CPXM2, ITGB7, TMEM63A, AKNA, GNB4, SELENOS, KCND1, DYRK1B, ZBTB39, CPS1, HOXB9, SELENON, ISYNA1, ST6GAL1, DPAGT1, LRP1, ACSS3, SLC25A47, STAT1, IL34, VCAM1, GPR153, FOXF2, MTMR10, TRIM71, TLN1, PLCB3, KIF13B, LAMA1, SPHK1, H1-2, CPXM1, ARHGAP28, LOXL1, MOXD1, CAPG, CSGALNACT2, PPARA, PIEZO2, EYA2, FIBIN, SLC25A20, DAPK2, ADCY4, BAG3, FKBP7, HTRA4, CCR9, SERPINH1, ROR1, AFF1, ATP1A2, FZD6, TWSG1, CPNE3, RPS6KA4, LAMB2, IL13RA1, CYS1, ZMYND15, CR2, PXDC1, SVIL, RABEP2, KCNK2, FRMD7, HEBP1, MFAP2, SYDE1, SEPTIN11, ZHX3, PCDHGA1, IFI35, PARD6G, SERPINF1, GALNT4, DAP, JAG1, APPL2, LY96, HSF4, MOB3C, COL8A2, ASAP3, MAP10, SELENOK, PRDX4, LTBR, PARD3B, PTTG1IP, TGDS, SMOC2, RBMS1, HFE, TAF8, TMEM200B, NOTUM, MTARC2, COL6A1, SUSD5, MARVELD1, PDZK1, NFKBIZ, OSMR, ZFP36L2, SAMD5, FOSL2, TP53INP1, ODAD1, ENG, FCGRT, FOXC1, SERPIND1, COL7A1, PLEKHF1, SRPX, SNAI1, SLC1A3, CEP95, CTSH, ATP13A5, ATF7, LYPD6B, PIK3R2, MRC2, ADRA2A, CFAP96, RBPMS, GIPR, ADAMTS5, ALDH16A1, KLHL36, ALDH3B1, OSCAR, MAGT1, TPCN1, BIRC3, PTGES, VAMP8, HIPK3, TTC23, PLPP3, HYKK, SDC2, TMEM109, NR3C1, IL1R1, BGN, GLB1L, CRY1, PARP4, PBXIP1, TFAP4, PDZRN3, IQGAP1, LRP5, TMEM132C, GSN, SLC2A10, AQP1, HCAR1, FGD4, RDH10, EFEMP1, CDC42EP5, DNAJC1, ISOC2, RIGI, LIMD1, ANGPTL4, WNT4, ALX1, ATF3, PDE8A, SAT1, HES1, C12orf56, MPZL3, POGLUT2, TSC22D3, COL11A1, B3GNT9, DOCK6, SLC6A12, SLC67A1, APOE, TOB2, F11R, CARMIL1, ADAM17, PIM1, FAM180A, C1QTNF12, VTN, LRRC75A, CEBPD, ITGA3, RARA, PLEKHG2, BICC1, BACE2, DHRS4, MAP3K3, PDPN, CDKN2C, FHL2, PLD1, EFCC1, COL26A1, TCIRG1, RBPMS2, DNAJC3, EDNRA, BEX3, LRRC17, ADAMTS12, TNS2, EFEMP2, ODC1, LMNA, EFNB2, ANGPTL2, SWAP70, CDC42EP4, PPOX, AGO3, ENPEP, BMP4, PCDHGA7, TNFRSF1A, COPZ2, PODN, TNFRSF10A, TCN2, CDK5RAP1, OLFML1, PDE4B, RECK, SMTNL2, C1QTNF7, CALU, ADCY7, PDZD2, L3MBTL1, G0S2, MAFB, CD248, ETS1, PER3, PHLDA1, ESYT1, AGPAT2, SLC38A3, ARHGEF25, FUZ, CHP2, ATF5, PHF7, CHST11, RFFL, NID2, MARCHF3, GPC6, THNSL2, ZIC3, MKNK2, RNFT1, FOXD1, KLF2, HMGCS2, ADORA2B, HTRA3, NLRX1, P4HA2, FAN1, ARHGEF6, TAP2, FLRT2, SLC25A29, TGFBR2, NXPH4, KRT1, SPR, RHBDF1, DDR2, EVC2, C8orf82, COL4A5, CLIC1, GPC3, ALDH1A2, FKBP6, GJB6, SELENOH, TIMP1, FANCI, PIEZO1, TSPO, IER5L, FBLN5, FIGNL2, COL3A1, FBN1, COL4A6, PON3, EPS8L1, AMOTL2, SFT2D2, ABCC9, TRIM62, CRISPLD2, REST, FAP, IRF7, POLG, CCDC169, SOCS3, CFHR1, STAT5A, PLEKHG3, SFXN2, ABCA8, AXL, E2F8, LHFPL6, CASP8, SCARA5, GNG11, ARSK, TP53I13, PPARD, ANXA2, COL5A3, TMEM100, SLC1A5, TMEM86B, ATP1B3, SNX33, PKD2, MYD88, SELENOP, DOCK11, RSU1, BUB1B, LEPR, ZSCAN22, CHST3, CD302, APCDD1, SLC7A7, ZIC5, MOB3B, CSF1, TMEM51, IL31RA, IFI30, COL4A1, TLE6, B2M, CHIC2, KIAA1755, C10orf90, TWIST2, PTGDS, GPX8, ERBB2, OCA2, PDE4C, FOXO1, GXYLT2, DCDC2, P3H3, PRUNE1, NR4A1, SELENOW, FGD6, TJP1, GSDMD, ITGBL1, SFN, ZDHHC18, GGT5, LMBR1L, VASP, PLAT, P4HA1, SLC22A5, HYAL3, FOXL2, GASK1B, WWTR1, GFPT2, COL1A1, GGCX, TTC38, SEC61A1, SERPING1, CNN3, ZNF443, VEGFA, SCUBE1, EML3, PLOD2, ERRFI1, MIGA2, FAM117A, TNNT3, WNT5B, MYL9, ATP6V0E1, FMO1, LIMS1, ZNF541, RBL2, FGFR1, TGIF1, ACADL, HERPUD1, TOR4A, DNAAF3, LAMA4, F11, CYBA, ABL1, SASH1, GREM2, SCYL1, GBP2, AGXT2, VANGL1, FERMT2, FKBP14, RHOJ, CYP26B1, PLIN3, TNXB, ID1, RILPL2, SELENOI, EFCAB7, EMP3, COCH, LBP, NTN5, COXFA4L2, ELF1, TMEM86A, SLC25A42, PTBP1, LEFTY2, LYN, RASD1, GABPB2, VPS37B, ITGB1, NKD2, SHC1, TMOD3, HMOX1, MAP3K6, CNTF, MALL, CTHRC1, PTGR1, CMBL, GULP1, PPM1N, PON2, TLR6, PCDH18, ICAM1, ANXA11, RGCC, VGLL4, SLC31A1, VEGFC, PML, TGFBR3, FGFBP1, MIF4GD, TMEM123, EGR1, QSOX1, ACADSB, PCGF1, PAFAH2, PCDHGB1, DENND4C, BMP6, SARDH, MRGPRF, TBX18, LPP, ZFP36, EBF2, YAP1, SIX5, NIBAN2, THBD, EPHX1, TEX26, ABCD1, S100A6, PLOD1, SSPN, ANKS6, EHD2, FAM43A, MGST1, SNX18, SLC2A12, H6PD, ZIC1, HSPB1, LGALS3, MIGA1, COL16A1, CTBS, CCHCR1, LPL, MOV10, ACTN4, IER2, PPT2, HSPB7, ACAA2, NKD1, DDX11, IRAG1, NAALAD2, NFKBIE, POFUT4, SLC43A3, PTGDR, SERPINE1, TAP1, ZSCAN29, RASAL3, SPARC, PDGFRB, CFAP70, ANTXR2, TEKTIP1, VASN, GAS1, ADGRA2, FMOD, ZDHHC22, PROCR, GPRC5C, ECHDC3, STBD1, ADM, EID3, TEP1, SLC22A6, GPATCH3, FZD8, CXCL17, LRIG3, ZBED6, DHRSX, RBP1, MMP14, RHPN2, FGL2, FZD2, TMEM140, MXRA8, SLC6A13, IFIT2, GYPC, TRIP10, LGALS3BP, SMIM5, HSD11B1, ADPGK, RAI14, GSTM1, TMEM39A, MAP3K1, AHNAK, CCDC102A, PLCG1, CARD10, HEXIM1, SPMIP8, USP43, EFHB, GGT1, PCOLCE, CAT, ITPR3, TNS1, KLHDC7A, PXMP2, KRCC1, DENND3, DCN, OSGIN1, ANTXR1, IL6ST, PRDM1, DUSP1, MAF, LAMP2, CRABP2, UVRAG, SEMA3D, SLC44A2, CLEC1A, SLC20A2, RIPK1, CARNMT1, SIDT1, SPSB1, RENBP, FOS, STARD5, FKBP10, RCSD1, OMD, COL5A1, SAV1, IL15RA, HPS5, STARD6, RING1, MAN2A1, CH25H, ZNF703, C5, NECAP2, PRCC, GLYCTK, FZD7, MSRB1, CGNL1, LAMC1, SLC19A1, RGS16, MSC, DNASE2, PRKD2, PMP22, PYROXD2, NPR2, NR1H3, LOXL2, SERINC5, BCDIN3D, TRABD2B, ADAMTSL5, PRELP, BMP5, BCL6, COL5A2, FLNA, MIA2, H2BC14, MFAP5, TNFAIP2, RARRES2, RHOB, PLEKHH2, PDGFD, ZIC4, LTBP2, ENPP1, ERF, EVA1C, SLC3A2, STEAP3, ZHX2, SEC24D, SOCS1, SLC16A12, PRPS2, OCLN, IGFBP7, DUSP23, AMIGO3, COL6A2, GGACT, HYAL1, GINM1, RASSF2, HSPB2, NR1D1, COX6B2, CRTAP, MAP3K8, LDLRAP1, PYGM, LOXL3, SH2B3, LACTB2, KLHL21, LAMC3, EXT2, WDR62, MMP2, NQO1, GXYLT1, PTN, IRGM, MYH9, ZBTB7B, ITGA1, IRAK2, SCARF2, THBS2, ADH1C, NAGA, DNASE1L1, CCDC73, ADAMTS10, EPHB4, RGL1, TPK1, NT5E, TRIP6, GPER1, SULF1, ERICH5, MYLIP, SYNM, COL15A1, PLEKHO2, FAM161A, CALCRL, FOXD2, RAX, LHFPL2, SMCO3, IFRD1, KCTD21, PDGFRA, SYT12, PRKD3, PTPN22, MAB21L2, NMI, TFAP2B, NNMT, SLC30A10, GRK2, TACO1, FURIN, CREB3L1, CD63, ANGPT2, CFLAR, MST1R, TSPAN4, SLC5A12, WNT6, SLC10A6, TICRR, TLCD2, CARMIL3, ECM1, ITPRIPL2, SNTB2, FHIP1A, DAB2, LLGL2, SUOX, GDF15, PRRG2, PTPN13, ABCA6, SLC38A4, ORAI3, S1PR2, ARHGEF33, SMTN, PLAC8, BTG2, NEU3, A2M, HEG1, KANK1, DACT1, DNAJB12, NR2F1, CPQ, FRMD6, MERTK, FAT2, LATS2, PLTP, GPX7, DCXR, PLSCR1, ZNF385C, GALK1, COL6A3, WFDC1, COL27A1, MATN3, PCSK9, GLIS2, NFKB1, SP1, COL23A1, ALDH4A1, DNAJC17, MCM4, TGFBI, TMEM119, SCN7A, PLA2R1, ILDR1, H2BC12, AMPD1, HSPA1L, FBN2, GSTK1, CNN1, CDC42EP1, PCCA, PYM1, PTPN9, RCN3, NR1D2, ADAMTS2, SUSD2, MEDAG, MFAP4, PDXK, BMP7, PPFIA1, SDCBP2, RARB, TMEM204, LRRK1, CDH5, ITIH2, ARHGAP22, TMEM45A, RHPN1, ARNT, ECHDC2, SS18, CD40, ITPKB, ATP7B, LPAR1, GOLIM4, IL6R, PPIC, LMAN1, SYTL1, TICAM1, ANPEP, PRR16, STT3A, CCDC80, FHL3, ADAMTS1, DDX4, PNRC1, DPP8, VWA5A, LOX, IMP3, CDC42BPG, EYA1, C1QTNF5, SESN1, H2BC15, TRAF6, CYP1B1, COLEC12, NR1H4, SLC6A20, KL, SULT2B1, ARHGAP29, SLC38A9, SNX9, CRACR2B, GLI2, PLXDC2, EFS, MAVS, SMO, PERP, PHF10, COL9A2, OR8B4, HIKESHI, SERINC3, SERPINB9, TBX15, NMNAT1, ADAP2, CYTH3, ZKSCAN2, SLC12A4, PLA2G4A, ADAM19, IRF1, TMEM71, SMAD6, ZNF253, CFAP157, ACY3, FBLN1, WLS, SLC5A5, ATL3, ASPG, TOP6BL, IER3, HSPG2, GLUL, MMP19, AGA, EGFLAM, PTH1R, PPM1M, PREX2, WNK4, ARL4D, NAB1, PGM5, IFNGR1, LTBP3, PHACTR2, FNDC10, CYBRD1, TMED1, C8orf58, SALL1, FZD4, TRIM56, ENGASE, CRTC3, PLBD1, NCSTN, WNT11, TIMP3, LPAR3, NFIL3, RBMS2, GRK5, CXCL2, WRN, USP53, ARL4A, CCDC15, SLC29A1, SLC7A11, CCL11, STON1, LAMA2, KRTCAP3, C22orf15, LACC1, TWIST1, GATM, PLK3, MDFIC, C1QTNF2, BCAT2, NUMB, FOXN2, IL17RC, GATC, FREM1, NEK8, HEPH, MANBA, QNG1, ZBTB20, NAGPA, DDIT4, S1PR3, HADH, GARIN1A, NAIF1, BKGD, NDNF, CSRNP1, HOXA4, PLSCR4, FGFR2, NFIA, DIO3, LUM, GEN1, MAFF, FSTL1, CEBPB, SPATA13, TNFAIP6, SPTY2D1, PRRX2, TRAM1, BST1, POLD4, NDC1, ALX4, CASS4, MYO1H, SMAD3, MMP11, NUPR1, SH3PXD2A, ECE1, ADD3, TAGLN2, ITGB5, MAOB, SELENOO, GAREM2, SLC66A3, CCND3, TGFBR3L, DNASE1L2, CEBPA, POFUT3, HACD4, ARAP1, LGALS1, MYL12B, IGF2, CIB1, OLAH, BCL2L11, IL27RA, ACKR5, BLVRB, MYADM, DUSP6, VGLL3, ALX3, ID3, IKBKE, CXCL16, NHS, C2, EMP1, CCN1, ARHGAP20, LIMA1, P2RY1, TEPSIN, SERP1, TBCCD1, TLR4, GPC4, MRPL58, TGFB1I1, MAN1C1, BACH1, RETSAT, TNFRSF19, PTGIR, PCDHGA6, GJA4, PRRX1, MEAK7, TMEM64, PRDM5, ZNF91, PDE6A, ADGRF5, ALDH3A2, PDGFRL, PNPLA2, SP3, TRIL, SLC50A1, TGM2, SMPD2, IGFBP4, CASQ1, PSMB8, FUT4, SNX21, RHOC, EPHA2, P3H4, CHSY1, TNFSF12, PGCKA1, AK3, AKAP12, TSLP, FAM78A, VWA1, FRK, FREY1, NAPRT, COL13A1, MITF, TEX264, OAT, CAST, VAMP5, CHST14, DERA, IFRD2, REM1, TMA16, SGCE, SKI, SNX22, CLMP, LOXL4, PDLIM5, CLEC3B, KHNYN, SLC13A4, ISG20, WDR86, SMPDL3B, SPRY1, CCL13, ADAM12, LZTS1, RNF43, STMND1, ITIH5, ECH1, FLT3LG, MYO1B, MYZAP, NOTCH2, TTC17, SPIDR, CMTM6, ISG15, RBM20, HIC1, DHRS7, CCDC62, MAFK, PRIMPOL, C1QTNF1, ITGAV, SSC5D, FBLN2, MSX1, ABCC6, BTD, RHOD, NFE2L2, CHST7, FBXO27, ABCA1, ARPC1B, DSE, ACSL1, NPEPL1, IGFBP2, ELAC2, AMY2A, COL6A6, HACL1, MOCOS, OLFML3, LRP10, DENND2B, FLNC, CD164, COBLL1, RDM1, FBXW10, CREB3L2, PM20D1, ZCCHC24, TRADD, SPOPL, VSTM4, PCDHGB7, HSD3B7, TMEM164, UBE2U, COL18A1, SLC35A3, KMT5B, UACA, ARHGAP31, TASL, EDN3, CARD6, TFPI2, SYNPO, EGR3, PAG1, RIPK2, OAF, CYP7B1, OSR1, RANBP3L, PLCD3, POLR3GL, PRR12, MXD4, IL15, GJB2, ACAD10, ANG, SLC71A2, NFATC4, STING1, TRAF2, MPZL2, FAM20A, KMT5C, JAML, NBEAL2, SLC13A3, NHSL1, NDUFAF8, SEPTIN10, CCN4, ZIC2, DEPTOR, NRK, C1orf116, TRIM47, FLRT3, HELZ2, LRRC32, ROR2, C1orf146, RUVBL2, HSPA2, HDHD5, CATSPERZ, MGP, GAL3ST4, CTF1, P3H1, PGPEP1L, ITM2A, MYO1C, ADAMTS6, GARIN4, ZNF394, F3, RXFP3, SNCAIP, FKBP9, GAREM1, CDC73, TMBIM1, S100A13, TCEAL7, TAX1BP3, GSTM5, RAB29, TIPARP, EVA1B, EMILIN1, TEC, GPSM3, SPSB2, ETNK2, ANXA5, NFAT5, WIPF1, SOD3, FNIP1, DNAJC25, ETV6, GEM, LIX1L, GTF2H4, KLF4, GLIPR2, APOBEC3B, PYCR1, KANSL1L, ARHGEF40, ITGA5, ALDH1A1, COL12A1, CTDSP1, P4HB, JUP, SDR42E1, AOX1, HLF, SLC39A1, BHLHE40, POGLUT3, PDLIM2, ASGR1, PTGFR, TNIP2, PSMA8, C17orf58, TMEM220, PHYHD1, ZNF217, BMF, GLMP, OSTF1, ZNF395, ENPP3, P2RY14, STN1, LMOD1, ENTPD2, TTC32, CARNS1, NAGLU, CPED1, TEAD3, PSKH1, RFT1, EVC, DTX3L, TBC1D2B, STARD13, CFH, CTDSP2, EXOSC3, RIN2, CP, FOXS1, MTMR11, NLRP1, LPIN3, UTRN, GRAMD2B, AGMO, SERTAD1, RELL1, ADAMTS14, CD151, CTSZ, DENND2A, POSTN, LCA5L

Column: 41380_2022_1621_MOESM2_ESM.xlsx-S1-gene_sets-GO_0007416
Caption: All **1**  Supplementary tables
Genes (87): GPC4, WNT7A, SLITRK3, NPTXR, EFNB1, NUMB, WNT3A, NUMBL, LRFN4, SYDE2, IL1RAP, ABL1, SRCIN1, ARF6, FARP1, LRRTM1, NPTX1, WNT5A, NLGN1, C1QL2, NRXN3, IL1RAPL1, ELAVL2, CLEC3A, CNTN5, ARHGEF15, NRXN1, NTN1, LRRTM4, LRFN3, CBLN1, SLITRK1, PTPRS, GRID2, CBLN2, LRRTM3, PPFIA1, CRK, PSD, EFNB2, CLEC3B, IL1RAPL2, CRKL, NRG1, FZD1, GAP43, CRIPT, PPFIBP2, PTPRD, PTK2B, CADM1, SDCBP, CTNNB1, RAPH1, APP, ARHGEF9, CLSTN3, LRRC4B, LZTS1, LRFN1, DVL1, SIPA1L1, NTNG2, C1QL3, NLGN3, PPFIA4, ADD2, SLITRK2, NLGN2, LRFN5, FZD5, DOCK7, PPFIA3, MDGA1, EPHB2, NTRK3, ERBB4, MDGA2, SYDE1, VPS35, LZTS3, SPTBN2, PPFIA2, CHD4, LRRTM2, CDH9, NRG2

Column: 41380_2022_1621_MOESM2_ESM.xlsx-S1-gene_sets-GO_0050808
Caption: All **1**  Supplementary tables
Genes (285): IL1RAPL1, MAPK14, NF1, IL1RAPL2, SPARC, NRG2, ACTG1, CDH10, CHD4, WASF1, C1QL1, ROR2, IL1RAP, MYO9A, RAC3, IQSEC3, EXOC2, SHANK3, ARHGEF7, LAMA5, CAMK2B, DISC1, PTK2, NCKAP1, DLG2, ADD2, ERC2, HSPA8, SKP1, CTTNBP2, NGEF, DLGAP1, CAMK1, CTTN, ARF6, APOE, CTNNB1, FARP1, RHEB, TAOK2, WNT7A, BCAN, PFN1, ARHGEF15, NRG1, FZD1, C1QL3, LRFN1, LAMB2, DLG1, BSN, RAP1B, NTRK3, LRRTM2, DACT1, TANC1, PPFIA2, CTBP2, EGLN1, EFNB2, MARK2, LRRTM1, MECP2, FRMPD4, SEMA3F, NBEA, CLEC3B, CBLN1, CDKL5, SLITRK1, NRP2, CTNND2, PTPRD, ARF4, LZTS1, PPFIA1, LRFN3, WASF2, LRRC4B, MDGA2, NTNG1, ABL1, C1QL2, PCDH8, NRP1, ACTN1, SEPTIN7, NCAM1, RIMS2, TENM2, NPTX1, ARHGAP22, CTNNA2, DBNL, PPP1R9A, DRD1, EPHA3, CSNK2B, DOCK7, WNT3A, ABL2, PLXNA4, ACTR3, VPS35, GSK3B, ERC1, NUMBL, TUBA1A, LRRTM4, DGKB, ABI2, PPFIBP2, HNRNPK, CDH6, NLGN3, ROCK2, EPHB2, NUMB, ABHD17B, TENM1, PTPRF, EFNA5, CLSTN1, LRRC4, DNM3, TSC2, WASF3, MARCKS, SPTBN2, PTK2B, APBB1, ITPKA, SRGN, LZTS3, DLG4, FLNA, LRRC4C, FZD5, ITGB3, CRIPT, CHMP2B, LRFN2, RHOA, AGRN, ELAVL2, STAU1, PSEN1, DBN1, PAFAH1B1, SDCBP, PLXNC1, SIPA1L1, CABP1, RIMS3, INA, SHANK1, BAIAP2, GHRL, PLXND1, SYDE2, GIT1, ABI3, FZD9, ADGRL3, ADAM10, CNTN5, SLITRK4, LRRTM3, ADGRB3, WNT5A, RIMS1, TENM4, ITGB1, ARHGAP44, ARF1, RIMBP2, GAP43, ADGRL2, SLITRK3, PTPRS, PTPRT, PCLO, IGSF9B, ERBB4, TUBB, CBLN2, VHL, VCP, ABHD17A, ARHGEF9, FLRT3, PCDH17, PPFIA4, PTPRO, SEPTIN11, APP, PSD, NDRG2, MYO5B, SYNGAP1, GPM6A, NOS1AP, YWHAZ, MYH10, PLS3, SRCIN1, SH3GL2, ACTB, CDC42, ITGA3, SPTB, RIMS4, GRN, RAPGEF4, PFN2, NTNG2, NEFL, CLEC3A, NRXN1, EPHA7, TIAM1, MPP2, NRCAM, MAGI2, PPFIA3, PSEN2, CRK, HNRNPM, CLSTN3, DLGAP3, CNKSR2, ITSN1, HIP1R, DLG5, RBMX, SPARCL1, FILIP1, CDH9, EFNB1, CNTNAP4, RAPH1, NLGN2, SHANK2, EPHA4, ADGRB1, CFL1, PAK3, PAK1, CDH8, DGKZ, CADM1, CAMKV, SYDE1, GRID2, NTN1, ARHGAP39, OPHN1, DVL1, TENM3, NEFH, ABI1, RAPSN, WASL, GPC4, LRFN5, ABHD17C, GRID1, SORT1, NPTXR, PAK2, LRFN4, SLITRK2, CYFIP1, CDK5, SEMA3A, CRKL, GHSR, NECTIN1, NDRG1, KALRN, MDGA1, DAG1, NRXN3, DLG3, NLGN1
